Paper: PMC4412117
Source: Rummagene, which extracts columns of genes from supplementary tables. Genes are given as human symbols even where the study used another organism, and not in the table's order.

Column: srep09995-s1.pdf-3-U6-reverse
Caption: Supplementary InformationSupplementary information
Genes (14): CXCR4, HMGA2, ADAM9, MMP2, SNAI2, SOX2, RAC1, LDHA, LOX, YES1, MMP9, ZEB1, POU5F1, SALL4
